Source: Rummagene, which extracts columns of genes from supplementary tables. Genes are given as human symbols even where the study used another organism, and not in the table's order.

Genes (5): MIEN1 POLR3F POLR3G CD82 CKLF
Column: ijerph-15-01714.nxml--C3
Caption: results are shown in Table 4, Table 5, Table 6, Table 7, Table 8, **Table 9**  The judgment matrix and weight based on C3C31C32C33C34C35C36

Paper: PMC6121617
